Paper: PMC13190243
Gene lists read by software from the paper's tables and supplementary files (Rummagene). Names were converted to human gene symbols, whatever the organism studied; row order is not kept.

Column: 41380_2026_3457_MOESM2_ESM.xlsx-PLS1-Gene_Name
Genes (1287): AAMP, AARD, ABCC12, ABCC6, ABHD12B, ABHD17A, ABHD3, ABHD8, ABRACL, ABTB3, ACAA2, ACOX2, ACR, ACTC1, ACTR5, ACVR1C, ADAMTS19, ADCYAP1R1, ADGRA1, ADGRG1, ADISSP, ADORA2B, ADPRHL1, ADPRS, ADRB2, ADSS1, AGBL2, AGBL5, AGFG2, AHNAK2, AIMP1, AK1, AKAP12, AKAP7, ALDH9A1, ALOXE3, AMER1, AMFR, AMIGO2, AMIGO3, AMPD2, ANAPC2, ANAPC7, ANGPTL2, ANGPTL4, ANKRA2, ANKRD16, ANKRD18B, ANKRD28, ANKRD34A, ANKRD34C, ANO10, ANO3, ANO8, ANOS1, APCDD1, APH1B, ARG2, ARHGAP24, ARHGAP25, ARHGAP28, ARHGAP31, ARHGAP33, ARHGEF16, ARHGEF3, ARRDC3, ASAP1, ASB2, ASB6, ASCL2, ASGR1, ASGR2, ASS1, ASXL1, ATAT1, ATF4, ATF5, ATG4A, ATP11C, ATP13A2, ATP2C2, ATP6V0A2, ATP7A, ATP8B3, ATXN1, ATXN7L3, AUH, AZIN2, B3GALT6, B3GNT7, B4GALT2, B4GALT3, BAALC, BAG2, BAHCC1, BATF2, BAZ1B, BBS1, BBS10, BCAR3, BCDIN3D, BCKDHA, BCL10, BCL2A1, BCL7C, BEAN1, BEND5, BICRAL, BLOC1S4, BMPR1B, BRMS1, BRPF1, BTBD2, BTBD7, BTNL9, BTRC, C11orf87, C12orf43, C12orf60, C14orf132, C17orf100, C17orf58, C19orf18, C19orf47, C1RL, C1orf35, C1orf74, C22orf23, C2CD2, C2orf68, C2orf72, C3orf70, C5orf58, CABLES2, CACNA2D3, CACNB2, CACNG1, CACNG4, CALB1, CAMK1G, CAPN12, CAPN7, CAPNS2, CAPS2, CARTPT, CASP8AP2, CAV2, CBFA2T3, CBLL1, CBLN1, CBLN2, CBLN4, CCAR2, CCDC102B, CCDC106, CCDC110, CCDC158, CCDC71L, CCDC78, CCDC80, CCDC82, CCDC85C, CCER2, CCL27, CCM2, CCN5, CCNDBP1, CCNG2, CCNYL1, CCR5, CCSER1, CCT8L2, CD14, CD24, CD248, CD300C, CD38, CD3E, CD4, CD6, CD81, CD82, CD83, CDC42EP3, CDC42EP4, CDC7, CDH8, CDIN1, CDK11A, CDK20, CDK2AP1, CDK2AP2, CDK5RAP2, CDKL1, CDKL5, CDKN1B, CDO1, CDR2, CDT1, CENPV, CEP112, CEP126, CEP83, CEP85L, CFAP107, CFAP184, CFAP210, CFAP251, CFAP276, CHCHD4, CHCHD5, CHD9, CHDH, CHRNA2, CHRNA3, CHRNA6, CHST7, CHST8, CHST9, CIB1, CILP, CILP2, CIMAP1D, CIMIP6, CIT, CITED2, CKB, CLCN5, CLEC18B, CLEC2L, CLIC5, CLK2, CLK4, CLOCK, CMTM6, CMTM8, CNGB1, CNMD, CNR2, CNTN5, CNTNAP2, CNTROB, COG2, COL10A1, COL21A1, COL23A1, COL26A1, COL4A4, COL5A2, COL9A1, COLEC11, COLEC12, COLQ, COQ10A, COQ3, COQ6, COX11, CPN2, CPNE1, CPNE8, CRCP, CREBRF, CRH, CRNKL1, CRYBA2, CRYM, CSDC2, CSTB, CSTPP1, CTBS, CTPS2, CTSF, CTSZ, CTXN2, CTXN3, CUL9, CXCL3, CXXC4, CYB561, CYP11A1, CYP2E1, CYP7B1, DACT3, DALRD3, DBNDD1, DBP, DBX2, DCAF10, DCAF11, DCAF5, DCBLD1, DCLRE1A, DCUN1D3, DDAH1, DDC, DDX23, DDX41, DEDD2, DEFB1, DEFB115, DEFB135, DENND1A, DENND1C, DENND5B, DERL2, DGKB, DGKE, DHRS9, DHRSX, DHTKD1, DHX16, DHX32, DHX35, DHX36, DISP1, DKK4, DLEU7, DLK1, DLL1, DMAC2, DMXL1, DNAH14, DNAJC1, DNAJC16, DNAJC30, DNASE1L1, DOCK4, DPH5, DRAM1, DTWD1, DTX2, DUSP19, DUSP3, DUSP4, DUSP6, DVL1, DYNC2H1, DYNLRB2, DYNLT1, DYSF, DZIP3, ECE1, ECEL1, ECH1, ECRG4, EDC3, EDNRB, EEF1AKMT1, EFCAB6, EFHC2, EFNB3, EFR3B, EGR2, EHMT2, EI24, EIF2B2, EIF2B5, EIF4E, EIF5B, ELAPOR2, ELMO2, ELN, EML1, EMSY, EMX2, ENDOV, ENKD1, ENKUR, ENOX1, ENTPD3, EPHA1, EPHA10, EPHA6, EPM2AIP1, ERCC2, ERCC4, ERICH1, ESM1, ESRRB, ETS1, ETV5, ETV6, EVI5, EVL, EXOC3L1, EXOSC10, EXPH5, EXTL3, EYA3, FABP5, FAM110A, FAM149A, FAM162B, FAM20A, FAM234B, FAM47E, FAM90A7, FANK1, FBLN7, FBXL4, FBXO6, FDX1, FERMT1, FFAR4, FGD3, FGFBP3, FGFRL1, FHIP1B, FICD, FIG4, FIGN, FNDC10, FNDC3B, FNDC5, FOSB, FOXRED2, FRA10AC1, FREM3, FSBP, FSTL5, FTHL17, FUZ, FZD1, FZD5, FZD9, GAB4, GABARAPL2, GABBR1, GABBR2, GABRA1, GALNT17, GALNT9, GAREM2, GAS7, GATAD2B, GCDH, GDF10, GDF11, GFRA3, GIPR, GIT1, GJA1, GJB3, GKN1, GLI1, GLIPR1, GLP2R, GLRA3, GMPPB, GMPS, GNG13, GNRH1, GOLGA2, GOLPH3L, GOLT1A, GORAB, GPATCH3, GPR108, GPR139, GPR143, GPR161, GPR26, GPR37L1, GPRIN2, GPX3, GRB14, GRID2, GRIK1, GRIP2, GRK5, GRM4, GRP, GSPT2, GSTM2, GTF2A1, GTPBP2, GUCY1A2, GULP1, GYG2, GYPC, H2BC3, H3Y1, HABP4, HACL1, HAGHL, HAUS7, HCN2, HCN3, HDAC10, HDAC5, HDAC9, HDC, HDGFL3, HDIP1, HEBP1, HECTD2, HELZ, HES4, HGH1, HHIPL1, HIBCH, HIF1AN, HINFP, HMGB2, HMGB3, HMGXB4, HMX2, HNRNPH3, HNRNPUL1, HOXB13, HOXD9, HP1BP3, HPCA, HPDL, HPSE2, HSD17B1, HSD17B12, HSD17B6, HSF1, HSF2, HSPA13, HSPA1A, HSPA1L, HSPB8, HSPBP1, HTR5A, HTRA2, IDH2, IFRD2, IGFBP7, IGSF1, IGSF3, IL10RA, IL10RB, IL17RB, IMP3, ING3, INIP, INPP5K, INSM1, INTS11, IPO4, IPO5, IRX1, IRX4, ISYNA1, ITM2B, ITM2C, JRKL, KAT5, KATNB1, KATNBL1, KBTBD4, KCNA5, KCNAB1, KCNB2, KCNC2, KCNG1, KCNJ12, KCNJ14, KCNJ16, KCNN2, KCTD15, KDM3A, KHDC1, KHDC1L, KIAA0232, KIAA1549L, KIF25, KIRREL3, KIT, KITLG, KLC4, KLF15, KLF3, KLHDC9, KLHL22, KLHL25, KLHL26, KLHL41, KPNA4, KRABD2, KREMEN1, KRT31, KRTAP10-3, KRTAP10-5, KRTAP10-9, KRTAP12-4, KRTAP13-4, KRTAP19-8, KRTAP5-7, LAMA1, LAMA2, LANCL3, LARGE2, LARS2, LATS2, LBH, LDLR, LGALS1, LGMN, LHFPL3, LHX8, LIME1, LINS1, LMAN2L, LMF1, LMTK3, LNP1, LNPK, LNX2, LONP2, LONRF2, LRP2BP, LRP3, LRPPRC, LRRC36, LRRC59, LRTOMT, LSAMP, LSMEM1, LTV1, LYPD1, LYPD3, LYPD6, MAFB, MAFG, MAFK, MAGEE2, MAMDC4, MAMSTR, MAN1A1, MAN1A2, MAOB, MAP3K13, MAP3K6, MB21D2, MBLAC2, MBP, MCRIP1, MDFIC, MECP2, MED4, MELTF, METRN, METTL13, METTL14, METTL25B, MEX3A, MFGE8, MGARP, MGAT1, MGAT3, MGST1, MIA3, MID2, MIEF1, MIER1, MIMS2, MINDY3, MIOS, MIS12, MLLT1, MLLT3, MLNR, MLYCD, MMP28, MOB2, MORC2, MORN4, MPG, MPRIP, MPV17L2, MPZL1, MRGPRF, MRPL18, MSANTD4, MSRA, MSRB1, MSRB2, MTA2, MTMR11, MTSS2, MUC3A, MXD1, MYBL1, MYBPC1, MYBPC2, MYH7, MYO1B, MYOG, MYOT, MYT1, NABP2, NAPSA, NARS2, NAV2, NBAS, NBPF1, NCALD, NCEH1, NCK2, NDEL1, NDN, NDP, NECAB1, NECTIN1, NECTIN3, NEDD9, NEURL1B, NFIL3, NFIX, NFKB1, NFKBIE, NGB, NHLRC3, NIT1, NKAIN1, NKAIN3, NKAIN4, NKX2-3, NKX2-8, NLRX1, NMNAT2, NMU, NOL4, NPAP1, NR1H2, NR2C1, NR2F6, NR3C1, NR4A3, NRP1, NRSN1, NRXN3, NSD1, NSMCE1, NSMF, NSUN5, NT5DC2, NT5E, NTM, NTN4, NTRK2, NUP160, NUP42, NUPR1, NUPR2, NXT2, OAF, ODAD3, OLFM2, OLFM4, OMA1, OPLAH, OPN3, OR10C1, OR2H1, ORMDL2, OSBP2, OSBPL11, OSBPL2, OSBPL5, OSGEP, OTOF, OXSM, P2RX6, P2RY14, P4HA1, PAG1, PAM, PAMR1, PANX3, PAPSS2, PAQR8, PARG, PARL, PARP4, PARS2, PAX4, PBXIP1, PCBP3, PCCA, PCDH10, PCDH20, PCDH8, PCDHB10, PCDHB2, PCDHB4, PCDHB5, PCDHB7, PCDHB9, PCDHGB4, PCED1B, PCGF1, PCSK1, PCYT2, PDCD1, PDCL, PDCL3, PDE10A, PDE1C, PDE4B, PDE8B, PDGFRA, PDGFRL, PDLIM3, PEBP4, PEMT, PEPD, PER1, PER3, PERM1, PEX10, PEX12, PEX39, PGAM5, PGAP6, PHACTR3, PHF2, PHIP, PHKG2, PHLDA2, PI4KB, PIAS3, PIGZ, PIK3CD, PIP4P1, PIP5KL1, PITPNM1, PKD2L1, PKMYT1, PKN1, PKNOX2, PLA2G5, PLAAT1, PLAC9, PLAGL2, PLAU, PLCD3, PLCH2, PLCL1, PLCL2, PLEKHG1, PLEKHH3, PLEKHM3, PLOD1, PLPP3, PLPP4, PLPP7, PLXDC1, PNLDC1, PNMA5, PNOC, PNPLA4, POC5, POGK, POGLUT2, POLDIP3, POLN, POLR1D, POLR1G, POLR1H, POLR2A, PON3, POU3F1, POU3F3, POU6F1, PPEF1, PPFIA1, PPFIBP1, PPIF, PPM1A, PPM1B, PPM1D, PPM1L, PPOX, PPP1CB, PPP1R14B, PPP1R14C, PPP1R35, PPP1R3E, PPP2R2D, PPP2R5A, PPP5C, PPP6C, PRAG1, PRELP, PRKAR2B, PRMT5, PRMT6, PRMT8, PROS1, PRR35, PRR5, PRRT4, PRRX1, PRSS16, PRXL2C, PSME1, PSMF1, PTGIR, PTGIS, PTH1R, PTK2B, PTP4A3, PTPN4, PTPRF, PTTG1, PURG, PWWP3B, PYCR1, RAB32, RAB33B, RAB9B, RADIL, RADX, RAI2, RAMP2, RARB, RASL12, RASSF5, RBBP6, RBKS, RBM12B, RBMXL1, RBP1, RBP4, RBPJ, RDH10, RDH11, REP15, RFPL2, RFPL3, RGN, RGS16, RGS7, RHPN1, RIC8A, RIMOC1, RIN2, RIN3, RIPPLY1, RMND5B, RNF111, RNF122, RNF175, RNF182, RNF212, RNF216, RNF40, RNF43, RPF1, RPGR, RPH3AL, RPL36AL, RPS6KA6, RPSA, RPUSD1, RUNX1T1, RUSF1, RYK, S1PR2, S1PR4, SAMD13, SAMD14, SAMD4B, SATB1, SC5D, SCAMP1, SCAPER, SCYL3, SDHAF1, SDK2, SEC13, SECTM1, SELENOK, SEMA6D, SERPINA6, SGCE, SGTB, SH2D2A, SH2D5, SH3BP2, SH3KBP1, SH3PXD2B, SHARPIN, SHC1, SHC2, SHC3, SHISA8, SHPK, SHROOM3, SIAH2, SIK2, SIM2, SIRT7, SIX3, SKAP1, SKIDA1, SLC10A4, SLC12A7, SLC14A1, SLC16A9, SLC18A2, SLC19A2, SLC1A1, SLC22A3, SLC24A3, SLC25A10, SLC25A20, SLC25A48, SLC2A12, SLC33A2, SLC35D1, SLC35F2, SLC35G6, SLC38A10, SLC45A4, SLC46A1, SLC4A3, SLC67A1, SLC6A12, SLC6A13, SLC9B2, SLCO1C1, SMARCC2, SMCO2, SMIM15, SMIM24, SMO, SMUG1, SMYD4, SNCAIP, SNORC, SNX11, SNX12, SNX25, SORCS2, SOWAHB, SOX15, SOX18, SOX21, SOX7, SPACA9, SPART, SPATA2, SPATA20, SPIN3, SPINK7, SPN, SPON2, SPOPL, SPPL3, SPRED2, SPRY1, SPRY3, SPRY4, SPRYD4, SPSB1, SPSB2, SPTBN2, SQSTM1, SRGAP1, SRM, SS18L1, SSH3, ST14, ST3GAL3, ST6GALNAC4, ST8SIA1, ST8SIA2, STAG2, STAT4, STAT5B, STBD1, STEAP2, STK17A, STK31, STK35, STMN2, STON1, STX3, SUCLA2, SUFU, SURF4, SUSD4, SUSD5, SUV39H1, SYCE1, SYDE1, SYNE3, SYNGR1, SYNGR3, SYNM, SYT10, SYT15, SYT5, TAC3, TADA2A, TANGO6, TAPT1, TBC1D14, TBC1D22B, TBXA2R, TBXAS1, TCERG1L, TCF4, TDRD7, TEK, TENM2, TERF1, TEX10, TEX30, TFPT, TGFBI, THSD4, THUMPD1, TIA1, TIGD4, TIMM29, TIPARP, TLN2, TM6SF1, TMED10, TMEM108, TMEM114, TMEM117, TMEM129, TMEM184C, TMEM186, TMEM187, TMEM200C, TMEM231, TMEM232, TMEM25, TMEM260, TMEM50B, TMEM53, TMEM60, TMEM72, TMEM74B, TMEM87B, TMEM9, TMEM94, TMOD1, TMPRSS6, TNFRSF14, TNRC18, TOB2, TOMM40L, TOP3A, TOX4, TP53BP1, TP53TG3D, TPD52L1, TPGS2, TPK1, TPST1, TRA2A, TRAF3, TRAF6, TRIM11, TRIM25, TRIM28, TRIM3, TRIM35, TRIM45, TRIM47, TRIM67, TRIM7, TRMT61A, TSEN15, TSHZ3, TSPAN10, TSPAN18, TSPAN33, TTC38, TTF2, TTLL12, TUBB3, TUBB4A, TUNAR, TXNIP, TXNRD2, TYSND1, UBA2, UBA7, UBE2L6, UBIAD1, UBXN10, UCN2, UFSP2, UNC50, UNC93B1, URAD, USF3, USP20, USP34, USP42, USP51, USP53, USP9Y, UST, VASN, VAT1, VAV1, VPS37D, VRK3, VSIG10L, WAC, WASHC1, WBP1L, WDR12, WDR18, WDR31, WDR46, WDR48, WDR86, WFDC1, WFS1, WIPF3, WNT10A, WNT4, WNT5A, WNT6, WTIP, WWC3, XYLT1, YBX2, YIF1B, ZBBX, ZBED8, ZBTB16, ZBTB21, ZBTB24, ZBTB25, ZC2HC1A, ZC4H2, ZFP2, ZFPM2, ZFTA, ZFYVE1, ZIC1, ZIC3, ZIC4, ZKSCAN5, ZMPSTE24, ZMYND15, ZNF12, ZNF124, ZNF143, ZNF148, ZNF157, ZNF185, ZNF202, ZNF208, ZNF230, ZNF248, ZNF251, ZNF257, ZNF280D, ZNF343, ZNF345, ZNF350, ZNF354C, ZNF358, ZNF418, ZNF419, ZNF48, ZNF490, ZNF492, ZNF597, ZNF641, ZNF704, ZNF706, ZNF736, ZNF768, ZNF787, ZNF800, ZNF823, ZNF83, ZNF830, ZNFX1, ZNRF3, ZSCAN30, ZSWIM3

Column: 41380_2026_3457_MOESM2_ESM.xlsx-PLS--Gene_Name
Genes (1849): A1BG, A2M, AAK1, ABCC5, ABCG2, ABI2, ABL1, ABLIM1, ABRAXAS2, ACAN, ACAP3, ACBD6, ACKR1, ACLY, ACSL6, ACTL6A, ACTR1A, ACTR3, ACTR3C, ACVR1, ADAD2, ADAM10, ADAM22, ADAMTS13, ADAMTS8, ADCY2, ADCY9, ADGRL2, ADGRL3, ADRA1B, ADRA2C, AFF2, AGA, AGAP1, AGAP2, AGMAT, AGPAT3, AHCY, AHI1, AHSA1, AIMP2, AIRE, AK2, AK5, AK6, AKIRIN1, AKT3, ALG2, ALKBH5, ALPK1, AMPH, AMZ1, ANGPT1, ANK1, ANKFY1, ANKH, ANKMY2, ANKRD2, ANKRD36C, ANLN, ANP32D, ANTXR2, ANXA1, ANXA2, ANXA4, ANXA6, AOPEP, AP1AR, AP1G1, AP1S3, AP2A2, AP2S1, AP5S1, APBA1, APBB2, APC, APOD, APOL3, APOO, APTX, AQP5, ARAP2, ARFGEF1, ARFGEF2, ARHGAP18, ARHGAP22, ARHGAP23, ARHGAP32, ARHGAP9, ARHGDIA, ARHGEF10, ARHGEF28, ARHGEF33, ARHGEF6, ARID1B, ARID3A, ARL16, ARL4A, ARMC7, ART3, ASAH1, ASB13, ASB8, ASIC2, ATF3, ATG16L1, ATG5, ATOH7, ATP10A, ATP11A, ATP13A3, ATP13A4, ATP1A4, ATP2B2, ATP2B3, ATP2B4, ATP2C1, ATP5IF1, ATP5MC1, ATP5MC2, ATP5MC3, ATP5MF, ATP5PF, ATP5PO, ATP6V1A, ATP6V1B2, ATP6V1F, ATP6V1G2, ATP8A1, ATP8A2, ATR, ATRNL1, ATRX, ATXN10, AUNIP, AZGP1, B2M, B3GALT2, B3GLCT, B3GNT4, BAAT, BACE2, BANF1, BARD1, BASP1, BBLN, BBS7, BCAP29, BCAT2, BCHE, BCL11B, BCL2L13, BCL3, BEND6, BEST1, BEX1, BEX4, BHLHE22, BICDL2, BID, BIRC3, BLOC1S1, BLTP1, BLZF1, BMAL2, BMP6, BORCS7, BPNT1, BRAF, BRD1, BRD2, BRINP1, BRINP2, BTBD3, BTC, BTF3L4, BTG1, BTN3A2, BTN3A3, BZW1, C10orf90, C12orf57, C12orf75, C18orf54, C1QL2, C1QL3, C1orf216, C1orf226, C22orf39, C2CD3, C3orf38, C6orf89, C7, CA13, CA14, CA2, CA5A, CAAP1, CAB39, CAB39L, CABCOCO1, CABIN1, CABP1, CABP7, CACNA1B, CACNA1E, CACNA1F, CACNA2D1, CACNG3, CACNG8, CADM2, CADM3, CADPS, CADPS2, CALCOCO2, CALM2, CAMK1D, CAMK2G, CAMK2N1, CAMKK1, CAMKV, CAMSAP2, CAMSAP3, CAPN3, CARD19, CARD8, CARHSP1, CASP5, CASZ1, CAVIN1, CAVIN3, CBX5, CCDC149, CCDC152, CCDC159, CCDC171, CCDC57, CCDC59, CCDC87, CCDC92, CCL19, CCL2, CCN2, CCNA1, CCNB1IP1, CCND3, CCNE1, CCNK, CCNL2, CCNY, CCT7, CD163L1, CD52, CD74, CDC42EP2, CDCA7L, CDH1, CDH12, CDH13, CDH2, CDH20, CDH4, CDH6, CDH7, CDH9, CDK13, CDK14, CDK18, CDK5R1, CDKL2, CDKL4, CDKN2D, CDV3, CDYL, CELF1, CENPU, CEP131, CEP15, CFAP119, CFAP44, CFAP52, CFD, CFLAR, CGNL1, CHCHD3, CHFR, CHIC1, CHMP1B, CHMP7, CHPF2, CHRNA7, CHST12, CHST3, CHUK, CIAO1, CIDEA, CLCA4, CLCC1, CLCN3, CLDN11, CLDN5, CLDND1, CLEC3B, CLIP4, CLMP, CLSTN2, CLTB, CMBL, CMKLR1, CMPK1, CMTM5, CNDP1, CNP, CNST, CNTNAP1, COA1, COA6, COL13A1, COL16A1, COL18A1, COL1A2, COL27A1, COL4A2, COL5A1, COL8A2, COL9A2, COPG1, COPS4, COPS8, COTL1, COX19, COX6A1, COX6C, COX7A1, COX7A2L, COX7C, COXFA4, CPLX2, CPLX3, CPNE4, CPSF6, CPT1A, CPVL, CREB3L2, CREG2, CRHBP, CRIPT, CRTAC1, CSAD, CSGALNACT1, CSMD1, CTBP2, CTHRC1, CTNNA3, CTNNAL1, CTSA, CTSS, CUX1, CWF19L1, CXCL12, CXCL2, CYB561D1, CYB5B, CYB5R2, CYFIP2, CYGB, CYLD, CYP1B1, CYP26A1, CYP26B1, CYTL1, DAAM2, DACH2, DACT1, DCLK2, DCPH1, DCTN2, DCTN3, DDB2, DDR2, DDX19B, DDX5, DDX55, DENND2C, DENND4C, DENND6A, DEPDC7, DEPP1, DERL1, DERL3, DGAT2, DGCR2, DGKG, DGLUCY, DHODH, DHX9, DIDO1, DIPK2B, DIRAS2, DIS3, DLGAP1, DMD, DMRT2, DNAAF2, DNAH12, DNAI7, DNAJB11, DNAJB6, DNAJB9, DNAJC22, DNAJC25, DNAJC5G, DNAJC6, DNER, DNM2, DOC2A, DOCK5, DOCK8, DOK3, DOP1A, DOP1B, DPF3, DPH6, DPM3, DRP2, DSN1, DSP, DST, DSTN, DUS4L, DUSP23, DYNLT2B, DZANK1, EBAG9, EBNA1BP2, EBP, ECSCR, EDEM1, EDIL3, EDNRA, EEF1A2, EEF1AKMT2, EEF1AKMT3, EFCAB11, EHBP1, EHD3, EID1, EIF1AX, EIF2B3, EIF2D, EIF2S3, EIF3D, EIF4A2, EIF4B, EIF4E1B, EIF4EBP2, EIF4G3, EMC2, EMCN, EMILIN2, EMX1, ENC1, ENO3, ENOSF1, ENPP2, ENTPD4, EPB41L1, EPB41L4A, EPCAM, EPDR1, EPHA3, EPHA5, EPHA7, EPN3, EPRS1, ERBB2, ERBB3, ERC2, ERCC8, ERG, ERLN, ETV1, EVI2B, EXOC1, EXOC3L2, EXOC4, EXOC6B, F13A1, FAABTP, FABP3, FABP6, FAHD1, FAM131A, FAM13B, FAM13C, FAM151B, FAM163B, FAM187A, FAM222B, FAM241A, FANCI, FAP, FARP2, FASTK, FBLN5, FBXO11, FBXO15, FBXO3, FBXO45, FBXO8, FBXW2, FCGBP, FDFT1, FEZF2, FGD1, FGF17, FGFR2, FHIP2A, FILIP1, FKBP2, FKBP5, FKBP9, FLACC1, FLII, FLRT3, FN1, FOCAD, FOLH1, FOSL2, FOXN2, FOXP4, FPR1, FREM1, FRMD4A, FRYL, FSD1L, FTO, FUBP3, FUNDC1, FXYD5, FXYD7, FYRD1, GAB2, GABRB2, GABRB3, GABRG3, GAL3ST4, GALK2, GALNT10, GALNT14, GALNT15, GALNT18, GALNT2, GAPDH, GARNL3, GBE1, GBP2, GCNA, GDAP1, GDAP1L1, GDPD5, GFRA1, GGT6, GIMAP4, GIMAP7, GJB1, GJC2, GLCCI1, GLE1, GLIS1, GLMN, GLRX, GLRX2, GLRX3, GLS, GLUD1, GM2A, GMIP, GNAI1, GNAZ, GNB3, GNB4, GNG2, GNG7, GNPDA1, GNPNAT1, GNPTAB, GNPTG, GOT1, GPAT2, GPAT3, GPC2, GPC4, GPD2, GPI, GPIHBP1, GPR83, GPX1, GRB2, GRIA1, GRIN3A, GRIP1, GRK4, GRPEL1, GSG1L, GSN, GSTP1, GSTT1, GTF2H5, GTF3A, GTPBP4, GUSB, GYG1, H1-1, H2AX, H4C5, HAPLN2, HAPSTR1, HAUS2, HBEGF, HBQ1, HCLS1, HDAC4, HEATR1, HECTD1, HEMK2, HERC6, HGD, HGF, HHAT, HHIP, HINT1, HIP1, HK2, HLA-B, HLA-C, HLA-E, HLA-F, HLA-G, HMG20B, HMGXB3, HMOX1, HNRNPF, HNRNPL, HOXD1, HPGD, HS3ST1, HS3ST2, HS3ST4, HS3ST5, HSD11B1, HSD17B11, HSD17B3, HSP90AB1, HSPA12A, HSPA2, HSPA4L, HSPA8, HSPBAP1, HTR1A, HTR2C, HTRA3, HTT, HYCC2, HYOU1, ICA1, ICAM2, ICAM5, ICE1, IDS, IDUA, IER3, IFFO1, IFI27, IFI27L1, IFI44, IFI6, IFIH1, IFITM10, IFITM3, IFNGR2, IFT20, IFT25, IFT52, IFT70A, IFT88, IGF1R, IGF2BP3, IGFBP2, IGFBP3, IGFBP5, IL15, IL1RAPL1, IL34, ILDR2, INKA2, INPP5B, INSIG2, INSR, INSYN1, INSYN2A, IQCB1, ISCA1, ISG20, ISLR, ISM1, ITCH, ITFG2, ITGA11, ITGA7, ITGA9, ITGB1, ITGB8, ITIH5, ITM2A, ITPKB, ITPR3, ITPRIPL1, JAG1, JAK2, JAM3, JMJD7, JPT2, JUN, KANK4, KANSL3, KAT8, KBTBD6, KCMF1, KCNA1, KCNAB2, KCNC1, KCNC3, KCNC4, KCNE4, KCNH1, KCNH3, KCNH7, KCNIP2, KCNJ10, KCNJ4, KCNK1, KCNMB2, KCNS1, KCNT1, KCNV1, KCTD16, KCTD8, KGD4, KIAA1143, KIF13B, KIF15, KIF21A, KIF23, KIF3A, KIF5A, KIF6, KIFBP, KIZ, KLF13, KLF7, KLHL1, KLHL4, KLK6, KLK7, KMT2A, KMT2C, KPNA3, KPNB1, KRAS, KRT14, KRT17, KSR2, L1TD1, L3HYPDH, LAG3, LAMA4, LAMP2, LAMP5, LAMTOR2, LCE3C, LCMT1, LCTL, LDB3, LDOC1, LEF1, LENG8, LEPR, LHFPL4, LHPP, LIMCH1, LIMK2, LIPC, LIX1, LMBRD2, LMCD1, LMO2, LMO3, LMO4, LNX1, LONRF3, LOXL1, LPCAT4, LPXN, LRCOL1, LRP1B, LRP2, LRP8, LRRC17, LRRC38, LRRC4B, LRRC63, LRRC7, LRRN3, LSM8, LTBP4, LTBR, LXN, LY6D, LY6E, LY96, LYPLAL1, LYRM4, LYRM9, LZIC, LZTS1, MACF1, MACROD1, MAEL, MAG, MAGI3, MAK16, MAL, MALL, MAML3, MAMLD1, MAP10, MAP1A, MAP1B, MAP2, MAP2K1, MAP2K4, MAP3K10, MAP3K4, MAP4, MAP4K3, MAP4K4, MAP6D1, MAP7D2, MAP7D3, MAPK1, MAPK10, MAPK1IP1L, MAPK9, MARVELD1, MASP2, MAST3, MATN2, MATN3, MBD6, MC1R, MCM3, MCM4, MDC1, MDH2, MEDAG, MEI1, MEIS1, MESP1, METTL1, METTL15, METTL26, MFAP4, MFNG, MFSD1, MFSD6, MGAT5, MGME1, MGP, MGST2, MGST3, MICALL1, MICB, MICOS13, MIDEAS, MIF, MINDY2, MIS18BP1, MLEC, MMGT1, MOCS2, MOG, MOSPD2, MOXD1, MPDZ, MPP1, MPP3, MPP7, MPPE1, MRE11, MREG, MRNIP, MROH5, MROH8, MRPL1, MRPL15, MRPL19, MRPL28, MRPL35, MRPL49, MRPL50, MRPS10, MRPS12, MRPS18C, MS4A15, MS4A4A, MS4A7, MST1, MTCL3, MTFR1L, MTIF3, MTLN, MTMR10, MTMR3, MTMR4, MTUS1, MTX2, MVB12B, MYB, MYBPHL, MYC, MYG1, MYH11, MYL12B, MYL6, MYLK4, MYO19, MYO1C, MYO7A, MYOF, MYPOP, MZT2A, MZT2B, NAA38, NAALAD2, NABP1, NAF1, NAIP, NANS, NAPA, NAPB, NAPG, NARS1, NAT10, NBEA, NCAM1, NCAM2, NCAPH, NCKAP5, NCOR2, NDE1, NDRG3, NDST2, NDUFA5, NDUFA7, NDUFAB1, NDUFB1, NDUFB3, NDUFB6, NDUFB8, NDUFB9, NDUFS6, NDUFV2, NDUFV3, NECAB3, NECAP2, NEDD4, NEDD8, NEFH, NEFM, NEGR1, NEIL2, NEK10, NEK3, NEK7, NELFA, NEUROD2, NF2, NFATC2IP, NFE2L3, NFIB, NFYA, NHLRC1, NHP2, NIBAN1, NICN1, NICOL1, NID2, NIN, NKIRAS1, NKX6-2, NMT1, NNT, NOB1, NOC2L, NOC3L, NOM1, NOP14, NOS1, NOS1AP, NPAS1, NPC2, NPFF, NPFFR2, NPHS1, NPIPA8, NPM3, NPPA, NPTX1, NPY, NPY5R, NR2F1, NR2F2, NR4A2, NRCAM, NRN1L, NSF, NSMCE4A, NT5C3A, NT5C3B, NTNG2, NUDT15, NUDT18, NUDT2, NUDT21, NUMBL, NUP50, NUP93, NUS1, OCIAD1, OGDH, OLFM1, OLFML2A, OLFML2B, OLFML3, OLR1, OPN4, OPRK1, OPTN, OR2AK2, ORAI2, OSBPL10, OSBPL6, OSBPL9, OTUB2, OTUD7B, OTULINL, OXA1L, OXCT1, P2RX7, P2RY6, P3H2, P3H3, PABPC1L, PADI2, PAFAH1B1, PAFAH2, PAGR1, PAICS, PAIP2B, PAK1, PALM3, PALMD, PANK1, PANK2, PAOX, PAPOLG, PAPSS1, PAQR6, PARP1, PARVA, PARVB, PASK, PATJ, PBDC1, PCBP4, PCDH1, PCDH11X, PCDH11Y, PCDH7, PCDH9, PCDHB12, PCDHGA12, PCDHGA7, PCGF3, PCLO, PCMT1, PCNT, PCOLCE, PCSK2, PCSK6, PCYOX1L, PDCD10, PDE11A, PDE1A, PDGFD, PDHA1, PDIK1L, PDLIM5, PDZD4, PDZRN4, PECAM1, PELI2, PELI3, PET100, PEX2, PFDN1, PFKP, PFN4, PGAM1, PGAP2, PGBD2, PGM2, PGM3, PGRMC1, PHAF1, PHKB, PHLDB3, PHPT1, PHTF1, PICALM, PIF1, PIK3C2B, PIK3CB, PIK3R2, PIM1, PIP4K2A, PIP5K1C, PIR, PITHD1, PKD1, PKDCC, PLA1A, PLA2G4A, PLCB2, PLCD4, PLCE1, PLD1, PLD3, PLD4, PLEKHA1, PLEKHA2, PLEKHA8, PLEKHG4B, PLK5, PLOD2, PLP1, PLPPR1, PLPPR5, PLXNA4, PMEPA1, PMPCB, PMS2, PNMA8B, PNRC2, POC1A, POLR2K, POMP, POP7, PORCN, POTEF, POU2F2, POU6F2, PPARD, PPCDC, PPDPF, PPFIA2, PPIAL4G, PPIP5K1, PPIP5K2, PPM1E, PPP1R12B, PPP1R14A, PPP1R1A, PPP1R1B, PPP1R2, PPP2R3C, PPP3CA, PPP3CB, PPP3R1, PPP6R3, PPRC1, PPWD1, PRDM11, PRDM8, PRDX5, PREX1, PRKAG2, PRKCB, PRKG1, PROCR, PRPF40B, PRPH, PRPH2, PRR16, PRRT2, PRRT3, PRSS1, PRSS2, PRSS3, PSD, PSMA3, PSMA4, PSMA5, PSMB6, PSMB7, PSMC1, PSMC2, PSMD1, PSMD7, PSMD8, PSME3, PSRC1, PTBP2, PTBP3, PTGES, PTGR1, PTGS2, PTPDC1, PTPN1, PTPN23, PTPRC, PTPRD, PTPRM, PTPRO, PTPRR, PTPRS, PTPRU, PTTG1IP, PUDP, PVALB, PVR, QSOX1, QTRT2, RAB11A, RAB11FIP5, RAB12, RAB2A, RAB30, RAB39B, RAB40B, RAB6B, RAB8A, RAD51C, RAD54L, RAI14, RALB, RALYL, RANBP1, RANBP6, RAP1GAP2, RAPGEF6, RAPGEFL1, RARRES1, RARS1, RASA1, RASGRF2, RASGRP3, RASIP1, RASL10A, RASSF2, RB1CC1, RBFA, RBFOX3, RBL1, RBM15, RBM25, RBM27, RBM3, RBM34, RBM4, RBM48, RBSN, REEP1, REEP3, REV3L, REX1BD, RGMB, RGPD4, RGS12, RGS14, RGS20, RGS6, RGS7BP, RHEBL1, RHOA, RHOC, RHOU, RIT1, RMDN1, RMP24, RNASE1, RNASEL, RND3, RNF145, RNF152, RNF19B, RNF38, ROM1, ROMO1, RORB, RPAIN, RPL10A, RPL27A, RPL35A, RPL6, RPP30, RPRM, RPS21, RPS24, RPS6KA3, RPS6KC1, RPS8, RPUSD3, RRAD, RSBN1L, RSL24D1, RSPO2, RSPRY1, RSRP1, RTCA, RTEL1, RTN4RL2, RUNDC3B, RWDD2B, RXFP1, RYBP, RYR2, RYR3, S100A10, S100A4, S100Z, SACS, SAMD12, SAMD9, SANBR, SAR1A, SARAF, SARS2, SAXO4, SBNO1, SCARA3, SCARF2, SCD, SCD5, SCG5, SCGB3A1, SCN1B, SCN4B, SCN7A, SCP2, SCPEP1, SDF2L1, SDHAF4, SDK1, SEC22B, SEC61B, SEC61G, SEM1, SEMA3A, SEMA3B, SEMA5B, SEMA7A, SEPHS2, SERHL2, SERPINB6, SERPINB9, SERTAD2, SERTAD4, SFMBT2, SFN, SGK1, SGK3, SH3BGRL2, SH3GL2, SH3RF3, SH3TC2, SHTN1, SIPA1L1, SIRAL1, SIVA1, SKAP2, SKIL, SKP1, SLA, SLAIN1, SLC10A7, SLC16A1, SLC16A5, SLC16A6, SLC17A5, SLC17A6, SLC17A7, SLC17A8, SLC19A3, SLC22A10, SLC22A9, SLC25A12, SLC25A3, SLC25A40, SLC25A43, SLC26A8, SLC27A3, SLC2A11, SLC30A3, SLC35A5, SLC35E4, SLC39A4, SLC41A2, SLC43A1, SLC45A3, SLC47A1, SLC49A3, SLC5A11, SLC60A1, SLC68A1, SLC6A6, SLC6A7, SLC7A14, SLCO1A2, SLCO2A1, SLF2, SLFN11, SLIRP, SLIT1, SLIT2, SLITRK1, SLITRK6, SLMAP, SLX4IP, SMAP1, SMARCE1, SMC1A, SMIM12, SMIM14, SMIM32, SMIM43, SMS, SMYD2, SNAP25, SNAP91, SNAPC1, SNCB, SNCG, SNRNP27, SNRPC, SNRPD3, SNRPE, SNTB1, SNTG2, SNU13, SNX21, SOD1, SOD2, SORBS2, SORT1, SOWAHA, SOX17, SOX5, SPAG7, SPATA18, SPCS3, SPDL1, SPDYE3, SPEG, SPINK8, SPP1, SPTBN1, SPTLC1, SPX, SRD5A1, SRD5A3, SREBF1, SRGAP2, SRP14, SRP54, SRR, SRRM2, SRSF11, SRSF4, SRSF5, SRSF8, SSBP1, SSC5D, SSTR2, SSU72, ST18, ST3GAL1, ST3GAL4, ST3GAL6, ST6GALNAC3, STAB1, STAG3, STARD4, STEAP3, STEEP1, STIM1, STING1, STK32C, STOX2, STRAP, STS, STT3B, STUM, STX16, STX1B, STX4, STX8, STXBP1, SULT2B1, SULT4A1, SUMO1, SVEP1, SWAP70, SYCP2, SYN1, SYN2, SYN3, SYNCRIP, SYNDIG1L, SYNE1, SYNGAP1, SYNJ1, SYNJ2, SYNPO, SYT11, SYT7, SZRD1, TAB3, TACC2, TAF13, TAF1B, TAF8, TAGLN2, TAGLN3, TAL2, TANGO2, TARS3, TAS2R19, TBC1D1, TBC1D26, TBC1D8, TBL1X, TBR1, TCAF1, TCEAL7, TCEAL8, TCF7, TCHH, TCIRG1, TDRD1, TDRP, TEAD3, TENM1, TENM4, TERF2IP, TEX2, TFAM, TFEB, TG, TGOLN2, THBD, THBS2, THBS4, THEMIS, THG1L, THTPA, TIMM17A, TIMP1, TIPE3, TJP2, TK1, TKFC, TLCD2, TLCD3B, TLCD5, TLE2, TLK1, TLL1, TLR4, TLX2, TM2D2, TM4SF18, TM9SF1, TMC7, TMCC1, TMED5, TMEM109, TMEM120A, TMEM123, TMEM125, TMEM126A, TMEM126B, TMEM132D, TMEM141, TMEM144, TMEM145, TMEM14C, TMEM165, TMEM169, TMEM171, TMEM177, TMEM178A, TMEM18, TMEM183A, TMEM196, TMEM198, TMEM200A, TMEM215, TMEM233, TMEM235, TMEM243, TMEM255B, TMEM266, TMEM38B, TMEM44, TMEM45B, TMEM63A, TMSB10, TMSB15A, TNFRSF11A, TNFRSF13C, TNIP3, TNNI3, TNNT1, TNNT3, TNS1, TOMM20, TOMM34, TOMM7, TOMM70, TOP6BL, TPM1, TPM2, TPMT, TPRKB, TRADD, TRAF1, TRAF5, TRAK2, TRAPPC10, TRAPPC11, TRAPPC6B, TRH, TRHDE, TRIL, TRIM14, TRIM2, TRIM21, TRIM58, TRMO, TRMT2B, TRPC4, TRPM3, TRPV2, TSC22D1, TSEN54, TSPAN1, TSPAN3, TTBK2, TTC1, TTC3, TTC39A, TTL, TTLL11, TTLL7, TTN, TUBA1C, TUSC1, TWIST1, TXN, TXNDC9, TXNL4A, TYMP, TYRP1, UBE2J1, UBE2K, UBE2NL, UBE2QL1, UBE2V2, UBE2W, UBE4B, UBL5, UBLCP1, UBR7, UBXN4, UBXN8, UCK2, UFM1, UGP2, UGT8, ULK3, UNC13C, UNC5D, UQCC3, UQCR10, UQCR11, UQCRFS1, UQCRHL, USP10, USP14, USP33, USP38, USP46, USP49, USP54, USP8, UTRN, VAMP1, VARS2, VASH2, VAV3, VCP, VCPIP1, VCX, VCX2, VDAC2, VEGFC, VIM, VPS13A, VPS13B, VPS36, VPS50, VSTM2A, VTI1A, VWA5A, VWA5B2, VWC2, VWF, WARS2, WASF1, WASF2, WBP11, WDHD1, WDR1, WDR27, WDR49, WDR5, WDR54, WDR70, WDR97, WFIKKN2, WIPF1, WIPI2, WNK2, WNT2B, WNT7A, WSCD1, WWP2, XKR8, XPO4, XPOT, XRN2, XTBD1, YAF2, YBX1, YBX3, YLPM1, YPEL2, YPEL3, YPEL5, YTHDC2, YWHAB, YWHAG, YWHAQ, ZBTB11, ZBTB43, ZBTB7A, ZCCHC12, ZCCHC18, ZCWPW1, ZDHHC14, ZDHHC20, ZDHHC9, ZFAND5, ZFAND6, ZFP1, ZFP37, ZFP69, ZFP69B, ZFP90, ZKSCAN4, ZMAT1, ZMYM2, ZMYND11, ZNF101, ZNF138, ZNF140, ZNF180, ZNF19, ZNF223, ZNF280B, ZNF286A, ZNF30, ZNF37A, ZNF394, ZNF41, ZNF436, ZNF440, ZNF454, ZNF468, ZNF483, ZNF491, ZNF503, ZNF510, ZNF528, ZNF532, ZNF541, ZNF554, ZNF565, ZNF569, ZNF580, ZNF583, ZNF586, ZNF599, ZNF600, ZNF667, ZNF670, ZNF69, ZNF697, ZNF701, ZNF714, ZNF717, ZNF718, ZNF730, ZNF74, ZNF75A, ZNF763, ZNF774, ZNF785, ZNF793, ZNF831, ZNF844, ZNF845, ZNF883, ZNG1E, ZWILCH, ZWINT, ZZEF1
